Gene lists read by software from the paper's tables and supplementary files (Rummagene). Names were converted to human gene symbols, whatever the organism studied; row order is not kept.

Genes (21): SACK1G, HCLS1, ARF3, PLA2G4A, RAC2, DEDD, MRPS16, BLOC1S1, HPS1, BCKDK, ECHS1, DCTN2, NAXE, DNAJC8, ETS2, LGALS1, ITPK1, FIBP, SIPA1, G6PD, VPS26C
Column: Table_6.xlsx-high-risk_vs_down-regulated-Genes_leukemia

Genes (83): BAMBI, CMSS1, SNRPB2, HJURP, NPM1, PCBP2, MYCBP, NAT9, GRPEL2, LLPH, GTF3C2, YWHAB, MED19, CSTF2, EWSR1, EEF1E1, CDV3, CNOT11, EIF2S2, MFN1, ZNF544, TYW3, NOP58, PPIH, HCCS, DTYMK, FHL3, RNF2, PPAT, PSMD14, PRC1, PPM1G, TMEM218, CDT1, NAT10, RNF8, DYNC1LI1, RBM12, PRMT3, TMEM184B, GINS1, GARS1, SLC16A3, YBX1, SSRP1, BIRC5, SAE1, ARMC10, RNF145, ANP32B, PPP1CB, DPH3, PRKAR2A, CBX3, AP4M1, CBX1, ABCC5, ANXA5, PTP4A2, DDX1, MED10, PKM, SPC25, DBF4, SFN, GTF2H3, TSEN54, RALA, NRDC, TRMU, GNAI3, TARS1, SARS1, RBM45, PSMA1, LDHA, PLK4, NCBP2, MTMR2, COPS8, EXOSC3, TRNAU1AP, YTHDF1
Column: Table_6.xlsx-high-risk_vs_down-regulated-Genes_live_cancer

Genes (5): MLYCD, MBTPS1, ZNF445, SERINC5, GALNT1
Column: Table_6.xlsx-low-risk_vs_up-regulated-Genes_leukemia

Genes (1518): CROT, CTPS1, TADA2B, CDC42SE2, CUX1, FAM81A, CXXC1, SMCHD1, ARHGAP12, MTO1, DCAKD, GSTK1, BABAM2, VPS4A, TMA7, MYBL2, KIAA1191, GDPGP1, BCL7B, HJURP, MYL12A, C5orf22, IARS2, ATRIP, NUP37, GREB1, GCLC, ATRN, UFL1, CBX2, CISD1, MOB3A, SRSF8, UBE2J1, MRPS22, RNF103, AK6, USP40, FBXL12, RCC1, NFE2L3, FHL1, PIK3R5, KLHL36, PWP1, LRPPRC, GLUD1, ACBD3, TARS1, CA14, PRPF38B, RPS29, PCMTD2, ORAI1, SPRY1, BEX4, GTF2F2, ZFP28, C21orf91, EMC7, VEZT, COX5A, HYCC1, SNRPD1, FAM124A, ARHGEF28, MACF1, DCTN5, CLIP1, MEPCE, DNAJC10, SH3GLB2, PPP4R4, NAGK, CYTH1, POLM, GIGYF2, INKA2, TM7SF3, LPAR2, SRP9, NSF, NBAS, LCK, PAFAH1B3, NUMBL, GIT2, MAP3K20, MRPL15, PISD, MED9, ADAM10, MTA2, EIF5B, SBNO2, CUL4A, PBX3, POMK, RBM41, HGSNAT, UBE4B, FBXL3, RANBP3, CCDC7, RPGR, ACADVL, CNNM3, KIAA1217, ITK, CKAP4, CBX3, MAP3K4, SPMIP1, RPS6, HEG1, XPNPEP1, PFAS, CENPT, SPC24, UBL4A, RPL10, TMLHE, TOM1L2, PLA2G4A, MMADHC, SF3A1, VPS37A, HIKESHI, ZNF324B, DNASE2, KDM3A, SSR2, HAUS8, PTBP3, GLCE, GAS2L1, COPS2, TMEM126A, OSBPL3, SELENOW, CLK1, MCM3AP, NIPBL, TBC1D2, SMARCA2, PAK6, LRPAP1, SDF4, CCM2, EFCAB11, ZNF605, OSBPL1A, CXCR4, PPP4R2, ARHGAP21, DUSP1, UBE2M, DHTKD1, SMAP2, ZNF780B, MAP4, RNH1, CHCHD1, SAMD8, ATG2B, SLC36A4, DUSP3, PSMD3, GXYLT1, MYBL1, PEDS1, STK32C, ARPC5, PTPN23, ZNF608, TCF3, TLX2, MPZL1, NR2F6, FBXO46, RASAL3, ZNF688, DYNLRB1, LGALSL, ZFAND6, ZNF48, OSTC, RPL18A, TSPYL4, RCAN1, COA8, ZMIZ1, UBC, ATL3, DCTN4, ATP5MK, ZNF426, FBL, ZNF561, BNIP1, SUPT16H, WDR12, GLB1L2, VAV3, KHDC4, PSMD8, STK33, PHKG2, MRPL50, KLHL7, TIMM10B, PDCD11, MFSD6, ARHGAP26, C14orf39, TXNDC9, PAPOLA, PPFIA1, SWSAP1, PUM1, ATP6V1D, TMEM14A, MECOM, DCXR, OXLD1, PAWR, IGSF6, PHACTR2, NAPG, SND1, TUBGCP3, C12orf76, SLC3A2, DECR2, LIMS2, IER5, ZSWIM5, KDELR1, GRIP1, LMAN2, DNAJB1, POLR1D, MOB1A, EXT2, SBNO1, AAMP, STOX2, LSM12, MAPK14, CCNG1, MON1B, ATP5IF1, TIMM10, METTL9, TFAP2C, AP3M2, SPPL2A, ZDHHC6, GSKIP, YY1AP1, DNMT1, HMG20A, FAM13B, PRIM1, DOCK2, TWNK, RCSD1, AK9, EIF2S1, SLC45A3, TMX2, BCL7C, PXK, FAM199X, KHSRP, RAP1B, SPIN1, URGCP, PSMA3, GCNA, CARS2, TTLL5, PPP1R9B, TRIP12, MELK, SSH2, PPP4R1, ANKRD27, ZBTB7A, ZNF609, GOLGA8B, RPUSD2, VPS16, CCDC28A, DYNLL2, MGMT, YLPM1, OPA1, CDKL5, N4BP2L2, ZNF714, ANKRD39, DCK, C9orf43, BLVRA, COMMD3, PACSIN2, LEPROTL1, IFT57, SKA1, DGKH, SAPCD2, NEK1, MREG, SOCS3, RPS25, EIF3G, SNRNP40, RAC2, SLC45A4, ACYP1, LYPLAL1, RNF38, THRA, GTF2H5, ZBTB5, TAOK1, CCNH, RPL26L1, HSF2, CEP290, NRROS, BEX3, POLR3F, SLC38A5, TXLNA, NKAPD1, STK3, RNF126, CRNKL1, NDUFA3, MAX, RCAN2, POGLUT1, DCTN2, PIAS4, NT5DC2, BTBD1, FKBP7, DYRK3, GMIP, NHERF2, RB1CC1, TCF7, ATP5MC1, CERK, NMB, ATAD2B, CDC45, EML6, ATP5MG, DBN1, SH3BGRL, SCAND1, SUCLG2, ITFG1, PLEKHJ1, ALDH16A1, LNX2, MAPK6, UBE2I, CABIN1, PAK1IP1, PTPN7, GALNT6, RNF44, DEPDC1, EDF1, IST1, MGRN1, TSEN54, DMAC2, C4orf33, SERF2, PDZD8, SYAP1, SHARPIN, KLHL15, MSL2, GOLM2, NOP56, BCOR, RPS19, RBM26, IFI16, SLC35F2, SLC38A9, RUSC2, ASAP1, SCAF4, FOXO3, THOC1, CCNC, RFX1, SNRNP48, DPY19L2, SRRT, TUFT1, USP33, ELP4, ROCK2, TLK1, FYB1, SEC11C, G2E3, DHX29, ZNF850, LBH, PLEKHA1, PMS1, HACD4, MAP2K1, SPIN4, CFAP97, B3GALT6, ZFYVE1, NFKBIA, IPO11, TRAF6, SHFL, NICOL1, ZNF480, NDUFS2, PRPF8, TTL, TCF4, KRR1, TUBE1, HNRNPA2B1, SNU13, MAPK1, PLEKHF2, ALDH1A2, RELT, TMBIM6, LAP3, ZNF71, NOL4L, IQCE, YME1L1, RAB5C, SLC25A28, DEAF1, MCM4, RBM17, ZNF318, SCYL3, LATS1, WDR33, ARB2A, RNF125, TRIM28, DUSP10, KDM1A, SIPA1L2, METTL23, OSBPL2, TAF9B, CEBPB, RPUSD4, MXD4, GFRA1, MAP2K7, FAM169A, LDAH, CENPC, MMS22L, LYST, AMH, B4GALNT1, KCNAB2, MRPL16, COX8A, KCNH2, KHDRBS1, ALDH3A2, PABPC1, ZNF503, TMEM260, SEPTIN3, ZNF207, MRPS26, AEN, SLC12A2, SLC35E2B, BLOC1S1, UBE3B, HSPA8, AGBL5, TNKS, NSD2, CLCN3, ZCCHC8, NUS1, CYTH2, MAPK3, TIFA, ZNF589, IDH3B, TTC3, UBE2F, SERPINB8, ANKEF1, COA3, EIF2B1, TOLLIP, THY1, AKR7A2, RDH14, RWDD2B, DENND1A, TMEM222, ROMO1, PPP3CA, NETO2, CFAP68, RASA2, TMEM242, RPF2, NCBP2, RBM27, TMEM14C, MED8, ETV3, CRIPT, RPL13, MARK2, KLHL21, SETX, XRCC5, NUP153, KMT2A, SQOR, COMMD9, MZT1, ASXL1, FBXO36, PHF20L1, CAPZA2, MALT1, FOXK2, GFPT1, TMEM116, UQCC6, TMEM231, ARMCX3, LAMTOR5, PRKDC, BEND6, FBXO25, HIBADH, HIGD1A, SEC11A, CAPN10, ANKRD10, CBX1, CLEC16A, BRPF3, EIF2B4, CD247, ZDHHC20, APC, TMEM68, CAPN3, RHOQ, TMEM167B, WAS, NR3C1, PCGF5, PSMD7, TMED7, CCNY, FUS, UQCRC2, CCDC6, UQCR11, CDR2L, BRWD3, HCLS1, ZNHIT3, GINS3, DDX18, MAP2K5, SCCPDH, EIF3K, PAIP2, TFE3, MT-ND4, GADD45A, MYCL, MED14, UBR2, GOLGB1, UMAD1, TRMT10C, ENO2, OTUD4, MNT, RAD23B, PTMA, F12, H2BC11, SRRM1, TSPAN2, B4GALT2, HPS1, EXOSC2, AKAP1, IRAK4, ZCCHC4, COX5B, PRPS2, VCP, C1orf50, XPC, ENDOD1, ETS1, TRPC4AP, CUL1, RPL28, MLF2, NUP85, RPL35A, HNRNPM, ENGASE, VANGL1, CDKN1C, PPIL3, GRWD1, PELI2, HDAC3, KRCC1, EEA1, ADAT2, GNB1L, STK4, ARL4D, BRD3OS, PHF12, ZNF200, CMTM8, ZMPSTE24, MTHFSD, FAM234A, ARL8B, UCKL1, DR1, ERN1, USP2, PRPF38A, CCP110, SBK1, PSD4, CNP, FTSJ1, ANXA2, ST6GAL1, CHURC1, NF2, CTSB, NOTCH2, PITPNB, RNF19A, BCL2L11, GDI1, GPLD1, KMT2B, MRTO4, BAD, ANKRD54, IMPA1, FERMT2, FOXD2, HOMER2, PAICS, PLD3, TRIM38, GPBP1L1, STAT5B, AKT2, MRPS17, PIP5K1A, SEPTIN7, SLC15A4, DAPK3, PFDN4, LMBR1, SCARA3, CARHSP1, ZMIZ2, PRX, MT3, PPAN, ABLIM1, CTNNA1, WDR27, GZF1, PTAR1, UBE3D, GSR, HNRNPA0, TBCA, ARFRP1, PAXIP1, TFAP4, HTATSF1, SIDT2, MLH1, SP3, ARID5B, CALR, CCNO, RWDD1, SP4, ZNF500, SELENOF, ARHGEF1, RPS4X, SLC2A11, GNA12, RARS2, FAF1, ZNF776, SF3B3, BCKDK, TMEM219, SOBP, C9orf40, N4BP2, CHST2, PLXND1, MZB1, HRK, DCPH1, BAHD1, APLP2, NKRF, VEZF1, SPPL2B, ATXN2, TRAPPC2B, TMEM50B, REST, DEF8, OARD1, CLMN, TSNAX, ILF3, ARMC1, MICALL1, MEAF6, CRIP2, ZNF224, RASSF7, TMX1, DNAJC9, PDRG1, TMEM101, PSAT1, IFT122, MBD4, CSK, OSGIN2, RPL8, TTLL4, CFLAR, RAC1, XRN2, RFK, PPM1E, CENPH, LRP12, NQO1, YAF2, CCDC97, ITGA4, RPL27, PSPC1, MIGA1, FUBP1, MSANTD4, CIAPIN1, ZNF335, ATP11A, RUVBL1, ARL6IP5, PCED1B, MBOAT1, POU3F3, C19orf12, RFC3, CCNE1, BMERB1, MRPL17, CMTR2, ATP6V1H, IFRD2, GMPR, ABTB3, PTDSS1, MRPS21, VPS35, ZNF16, RABEPK, TMEM209, STK35, RPS9, BRIX1, LIMS1, NDUFS8, SART3, BTD, AMMECR1, ZXDB, MT-ATP6, GNAQ, CDC6, TMEM39B, SMC1A, SLAIN2, PSENEN, TLR6, RAP1GDS1, RELL1, SLC17A5, POLR2H, BAG1, AIF1L, CD99L2, SLC9A7, EBAG9, PPP3R1, NEO1, EFCAB14, EVI2B, MICAL2, NIN, PHF23, STXBP5L, ZWILCH, VPS37C, ZNF576, MTF1, EIF2B5, GRB14, TUT1, KLF2, MBP, UBE2L6, SMIM7, DENND4A, HDLBP, TGFBRAP1, RSPRY1, B4GAT1, SMARCD1, CREB3L4, MBNL2, RSRC1, FECH, MED18, TCF12, ZSCAN20, ERICH1, GALNT10, GATA3, HSPA5, RAD51C, TMEM267, WIPF2, TRIM11, PRC1, CCS, SF3B2, CTBP1, ZNF823, BBS5, MRFAP1, UBALD2, PEX11B, LNPEP, GANAB, EWSR1, RUMY4, PLAUR, TRAM1, CDIP1, GLYR1, PPP4R3A, SF3A3, PRMT6, CACNB2, RPS27A, TJAP1, TRAPPC4, RAPGEF1, LRCH1, RUNDC1, RRP7A, NDUFA1, LMO4, RELB, STAU2, FZD3, ZNF439, RIMS2, ABCA1, RBM42, SNAPC2, TMF1, FKRP, SLC1A5, NAA10, PWWP2B, BLVRB, CCNT1, GCLM, LTB4R, USP53, SLC52A2, HNRNPUL1, DDX56, AGPS, NFE2L2, ANKLE2, RFX3, SLC35C1, NFIX, ABCB8, SRPK1, RPL15, SNIP1, ZKSCAN5, LARP7, CAND1, TOX4, SIRAL1, HNRNPR, COX11, FHIT, CEP72, RPL41, URB2, RBM8A, GPRC5B, SESN2, APOO, NAXE, RNASEH1, ZNF37A, TPM4, GNAS, BZW2, MT-ND3, EIF4G2, SCRIB, TMEM185B, CFAP251, ORC6, PPM1L, TRDMT1, POLR2A, ZNF41, EPHB1, FADS1, TOP1, ETV6, PBXIP1, FBXW7, GABARAPL2, DSE, CNOT1, MT-ND5, NCOA1, TIMM17B, SEMA7A, AKT3, UBR7, RBPMS2, ZNF791, ALMS1, CA8, RHEBL1, FAM161A, VMP1, MPV17, PRMT1, ACACB, RAD21, SNRNP27, ZNF451, SLC7A11, RPS7, ABHD12, CCT7, ACTB, SLC8B1, BEX5, MTA1, CCT8, GMFB, CD81, GTF2H3, ATP5MJ, SKIC3, RPL6, STAT6, MYEF2, LYRM7, NDUFB8, SMIM3, PPIE, TSPAN5, IPO8, EBP, BABAM1, HSBP1, SUDS3, JMJD8, FER, EXOSC5, CD7, MAU2, SET, EIF6, RBM25, TRIM13, SLC25A22, INTS10, TSPAN4, OSBP, DDX39A, DPH6, ADD2, SATB1, ARF6, ISY1, ZNF2, SEC61A1, SNAPC4, OTULIN, PPP6R2, TTC14, GTF2H1, LIPT1, SRRM2, CD59, WSB1, ADI1, BRCA2, RNF144B, EIF4G3, C2orf15, RCAN3, MNS1, AURKA, VEGFA, EPS15, GPR157, ZPR1, NDUFAF3, GSTZ1, FKBP1A, IRGM, ASAP2, ME2, FAT1, MKLN1, PARP9, ABHD13, G6PD, NPC2, ARHGAP35, MIER1, CSRNP1, MICOS13, DPYSL2, TRAP1, RBM18, MINDY2, CPSF6, CHMP1A, AFG2A, OGFR, ANXA6, ALDH9A1, DCP1A, GATA2, RAB28, AP1G1, GRK3, SLC4A7, RRAGA, PTPN21, ARHGAP5, THNSL1, ZNF346, AHCY, EMG1, RASSF2, RRP1B, UBAP1, EIF1, CRYBG1, SDF2, NR1D2, YKT6, IER3IP1, USP20, ID1, FOXP1, PSMB1, NAT14, ZNF774, FEM1B, PPM1N, MRPL51, EXOSC7, RASL10A, SIPA1, PAK4, SRP19, TRIR, SNRPD3, CDC42BPA, TARDBP, E2F3, SPCS2, DKC1, TXNRD1, ZCCHC7, BRAF, SERBP1, SLIRP, TCAIM, DEDD, MIB2, GFUS, NFE2L1, STK39, XPO5, C8orf76, NAV1, ARL4C, PSMC3, EXOSC3, ZER1, CDCA3, ASCC2, TBC1D15, MEN1, PPP1R3D, AEBP2, COMMD10, BOD1L1, GGCX, RAB7A, SAP18, TFAM, PLRG1, METTL26, IGBP1, MAST2, CRPPA, PLXNA3, TBL1X, SIRAL2, ZNF638, TAB2, ETV5, ADORA2B, CNKSR3, RETSAT, PFKFB4, L3MBTL2, HACD1, TRIM14, NDUFA9, FAN1, ZUP1, RNF149, UAP1, PPARGC1B, ZNF33B, ZFP62, N4BP1, ZNF212, MPHOSPH9, KIF23, ST13, EPS15L1, BRCA1, NSFL1C, NUCB2, GRAMD4, UBXN2B, BAP1, SIVA1, CNEP1R1, IL4R, IKZF1, RPS6KA3, SEPHS1, COX6C, SLTM, ADD1, SYF2, FLT4, ATP5F1D, USP34, PARP1, CDYL2, EMC2, LRRC37B, RAE1, CEP70, SYNE2, SHPK, LLGL2, MRPL22, PRMT9, ANKRD31, MRS2, ITPA, DYNLL1, TUFM, TBC1D1, LAMTOR4, GLS, S1PR3, RREB1, PGM2, AGAP6, MCCC2, TYW1B, TCEAL3, CHMP1B, ZFAND1, BCS1L, MRPS34, LRRC28, TRAF3, ATP2B1, JUND, NKX3-1, PHLPP1, MARK3, POP7, KCNMB4, TLK2, SIGIRR, TRERF1, SAMD12, HNRNPD, C2orf68, SIAH2, CD3G, C19orf47, MIEN1, CD82, ETS2, GNPAT, LSM4, SMIM15, GLI3, VCL, CHERP, CSNK1D, PITX1, IFT22, ADIPOR2, ZNF22, SLC25A11, RORB, GPN1, FBXW11, MIDN, ZDHHC9, DOP1A, ADCY1, TCEAL4, ALG3, HMMR, EXOC6, RHBDF2, ITPK1, SLC25A5, ZBTB6, CDV3, ATP5PO, ORMDL2, MXRA7, NDUFA5, HMGXB3, PTER, ACSL4, PHF13, CLPP, CACNB1, GNPTAB, STRBP, RAB8A, ZNF226, LCLAT1, EAPP, CDC50A, SMARCD2, PHETA1, GALNT12, CDC37L1, BBS10, NUDT2, PLXNC1, ODR4, ESYT1, SEPTIN8, HNRNPH1, CREBZF, STX8, STEEP1, NUP160, HIF1AN, GPBP1, BRAT1, ZNF438, TAF4, NOG, PSRC1, MLC1, NDST1, GUCY2D, ZNF319, C12orf57, TP53I11, TAF3, EFCAB5, BUB1, SMARCB1, VCF2, SARS2, GAN, PPIA, NOLC1, BAK1, ZNF586, STXBP4, CENPK, HCFC1, GAREM2, GOPC, AASDHPPT, FBXO5, SNX5, EIF2B2, RABL6, SCAI, SETD7, EFNA1, AAGAB, GNB2, RAB8B, STK26, OSBPL6, TTLL12, CYFIP2, PPA2, PDCD5, ARL5A, ATP2C1, TMEM43, POLR1A, HEATR5B, CTSF, MT-CO1, AUH, DPP10, BICD2, PITPNM2, UQCC4, DNPH1, OGA, RANBP1, GPC1, KIF3C, NDUFC1, ARCN1, NAA38, TEAD4, RNF139, MTMR10, RP2, RPS20, GOLGA2, SLC7A5, DOK1, SLC25A42, ZDHHC21, MAP2K3, ZNF101, COPZ1, SKIDA1, SOCS4, FUBP3, PRPSAP1, RASGRP2, JMJD6, AHCYL2, SLCO5A1, PXMP2, ADPRM, EIF4G1, DDX54, ERGIC3, GPAT4, MAP3K13, GNG7, ZNF180, WWC3, TYW3, RWDD4, ZNF281, BUD23, LEPROT, PHF2, ARG2, TNIP1, MRPL41, PIGN, TXLNG, HEBP1, MACIR, EIF2B3, KNL1, ZBED4, GNE, SAMSN1, SMS, ATF7IP, SAMM50, TRMT2B, GIGYF1, SPAG7, B3GNT2, RPL39, FAM168A, CHMP4A, LIMA1, TSPAN17, TMEM248, SLC7A6, ARL15, SCARF1, CCND2, REEP4, TMED9, YJEFN3, TSPAN7, TMEM177, HDGFL3, MED1, CAMSAP1, HADHA, VASH1, MYO1B, DUSP9, CPVL, COTL1, ADGRL1, NDUFB2, QDPR, NIF3L1, PDE3B, FAM120A, DDIT3, ATP6AP2, AARS2, WASF1, TRAPPC2L, ACOX3, STARD7, CEP170B, PJA2, YIF1A, BUB3, ARHGAP42, DNAJB12, GABARAPL1, RGL1, LMBRD1, PRPF40A, TMUB2, PACC1, SEL1L, MBOAT7, ULBP1, CEP57L1, STK17B, NBPF1, UVRAG, SCP2, UTP20, RFX7, HIPK1, RAB3IP, SNX16, POLR2D, HESX1, MRPL32
Column: Table_1.xlsx-down-SYMBOL
Caption: induced significantly upregulated/downregulated genes from leukemia cell lines (Jurkat: 1500 up-regulated and 1519 down-regulated, **Supplementary Table 1**)  Meticrane induced differentially expressed genes in Jurkat  Click here for additional data file

Genes (1500): COA1, PCMTD1, TIRAP, SOCS7, CDC42, TMX4, FYTTD1, YTHDC2, SLC25A14, ACD, FAIM, MPHOSPH8, ANP32B, VPS13A, BRD8, RIOK1, PSTK, FARS2, CFDP1, SEC61G, KIF27, ZNRF1, GPR137B, ZNF613, TNK1, NIT2, CLSPN, MAGEH1, FUOM, CARD19, CTCF, LACTB, GGA2, MIDEAS, CCDC174, TXNIP, PRRC1, DCTD, ZC3H18, GTF2E2, EP300, SIK2, MCRS1, FADS2, UBE2E3, BRPF1, ATXN1, GON7, NEK7, UBE2Z, CARD11, XKR8, ATP1B3, SNTB1, FAM50A, HAPSTR1, CHST12, EIF3A, ZCCHC17, SCAF11, EMB, COMMD7, GLRX, CNOT12, RPL14, RPL36, SGSM2, TP53INP2, ARID4B, CNOT6, MDK, MICU1, FNIP1, CD46, RNASET2, UTP6, RPSA, BATF3, GLTP, SNRPD2, KIF21A, CELF1, MARF1, NUP88, YWHAQ, SESN1, HMGN1, MT-ND6, SLF1, MAN1A2, REV3L, PAQR3, GLB1, RPF1, PPIP5K2, PPM1K, LIMK2, LIN52, KIAA1143, IGF2BP1, ESD, YJU2, PIK3R1, ABHD17A, C1orf174, PCF11, ZDHHC13, RDH11, GDE1, CIB1, KPNA1, POLR1B, SNX24, KCTD12, KLHL12, APOL2, NIPA1, CCDC120, SFT2D2, COX19, NFIL3, H1-2, GARNL3, DAG1, THOP1, SUPT20H, POLR2I, CCDC152, INSIG2, SPECC1, SNRNP25, PEBP1, STT3B, NVL, USP42, RETREG1, RTRAF, RIC1, HSD17B12, DNAJC25, DHX33, HMGA2, TIGD2, CBLB, ZBTB44, CSTB, VCPIP1, CHMP4B, ST3GAL1, ERCC3, AIRIM, RAB9A, MYB, NCKAP5L, ENY2, HIRIP3, DDX5, AXIN1, MTMR14, RAB3GAP1, SDF2L1, SLC35D1, GRPEL2, AGTPBP1, DNAJC24, EIF2S2, MED12, TSHZ1, SPECC1L, PIP5K1C, ZNF429, CDCA8, CEP78, DCAF11, UXT, HDDC2, CDK2AP1, KAZN, DHRS1, EIF1AX, ZNF420, CD3D, LYRM2, HSP90AA1, SLC35F6, DOLPP1, INTS2, TIMELESS, GAPVD1, PRKCI, MBLAC2, KLHL22, FOSL2, PEX3, MYL12B, ACTR3B, THADA, FAM174B, USP48, GOSR2, ZNF416, GUSB, SETD3, BBS2, TXNDC16, TPT1, FOXK1, KBTBD7, SH2D3A, DFFA, DLST, DNAJC16, TMEM214, SIRT5, BLTP1, FRMD6, FOXO3B, TMCO1, ADK, ZNF320, MARCKSL1, DGCR8, GRB10, MEGF9, DSG2, ECH1, NCOR2, SMARCA1, B4GALNT4, CDC25A, DDX42, NUP214, SPTY2D1, CAPNS1, SUMO3, SLC25A1, ALG11, HOMER1, PIK3C2B, SUPV3L1, EIF2S3, TBC1D4, TRAF4, TFDP1, MARCHF2, PYGB, ZNF277, KAT7, ADIPOR1, DISP1, VPS26A, RALGPS1, RHOT1, ERI3, CS, FASTKD2, BSDC1, S100PBP, KYAT3, NAA16, ZNF575, PPP2R1B, RSAD1, TUBA1A, TACC3, RPS5, MT-ND2, LAIR1, NOL7, ITGB1, HERC2, CRELD2, RPS10, PPIH, TBC1D32, GSK3B, YWHAG, IGF1R, XTBD1, CBX5, PABIR2, EME2, TAF1D, CFAP184, DHX57, CENPU, MED21, TRAPPC1, AMBRA1, TERF2, ACADM, RANGAP1, EFR3A, EFHD2, ZNF182, RAB10, GALNT2, MED31, LANCL2, KDM7A, ZNF829, CHMP5, CHST11, CERKL, DDX24, EXOC4, TMEM245, MYNN, HNRNPDL, MTHFS, ZSCAN2, PSME1, LRP6, TNFAIP3, PDIA5, WBP2, SOX12, TCOF1, YEATS2, TMEM135, TATDN2, RPL7L1, TMEM8B, RNF130, PDS5B, UCK1, ABHD2, RXYLT1, EXOC1, ASH1L, HDAC1, TPR, NOA1, AP2A2, CADM1, MON1A, UCHL5, DDX60L, ACAP2, TMEM63B, OSGEP, PSIP1, CRYZL1, APP, MAGED1, ZNF529, MT-ATP8, MTRR, TMED4, RPLP0, FAM221A, HIGD2A, RPN1, SREK1IP1, ILRUN, AP3D1, NEGR1, NDUFS3, ATMIN, LPGAT1, HNRNPA3, MTREX, POFUT4, TMEM237, ZRANB2, FAM32A, PDE12, FOXRED2, TUBD1, FOXJ3, PGP, ALDH6A1, GSTO1, RABGGTB, RSF1, PLA2G15, IDH3G, DDI2, MAGOH, KCNS3, RIPOR1, ARFGAP3, LBR, NSG1, FABP5, CALCOCO2, ZNF326, ZBED3, C21orf58, FAM174C, ATP8A1, ZNF367, COX7B, DGCR6, MGAT5, BATF, XPO7, CCDC90B, NFATC2IP, DSTYK, ERCC2, TATDN3, NDRG3, CAPN1, HCCS, SLC27A1, RABEP1, TMEM33, ZNF43, TYRO3, PSAP, TRPC5OS, EIF4EBP1, POGK, HNRNPA1L3, GLO1, SEC22A, AMPH, MDFIC, RADIL, BEND5, CSNK1A1, TRIM8, RAI14, XRN1, CIP2A, ESR2, CDKN3, CIAO2B, UBE2N, SNAP47, FAM219B, FAM216A, MAP3K2, RASA1, IRX5, ERICH5, PSMD14, STYX, WBP1L, NIPAL3, CPSF2, TTF2, GALNT1, SLFN5, FAABTP, PGM3, HMGN5, CHEK1, CEP164, TET1, ABCF2, PROS1, MDM2, NDUFS5, NDUFB9, NCKAP1L, SRP14, EYA3, ESPL1, PGBD5, ZMAT2, RBM28, ABHD6, ZNF641, GSTM3, ITPRIPL1, KBTBD6, CTDSP2, FASN, EMP1, H4C3, ATM, AKAP13, CNOT2, FERMT3, KPNA4, HMBS, ATP5PF, BCL7A, RALA, BPHL, TMSB4X, TLE1, IGSF3, UXS1, SNTA1, UBE2V2, ZC4H2, BBX, DRAP1, CSNK2A1, DNAJC6, BET1L, PMEPA1, NCS1, RPL37A, TOMM22, CSRNP2, TRIM9, PPCS, GTF3A, MEIS2, SDCBP, DDX10, TMPO, LIN9, CRCP, PIGP, CINP, KIF14, GALNT7, C14orf132, EIF4A1, NOC4L, TRAT1, TNRC6A, NOS1AP, RPS8, PGAP1, COCH, BUD13, SEPTIN6, STX2, TSEN34, ZNF616, CBL, NDC80, UST, MAPK1IP1L, TCERG1, RABL2B, TBL2, GPR180, MPLKIP, NPRL3, ASS1, LOXL1, AHSA1, ERBIN, RPL26, FBXO9, CCDC14, MRPL36, KIRREL1, DIS3L, POC5, FOXO1, CAMKK1, SKIC8, WDR82, RAB11FIP1, PCGF3, PDCD7, GNL2, LARP4, PLEKHM2, TAF5L, DARS1, COX7C, CHPF, GPATCH2, RAB26, MAML1, WNT3, RFT1, PDAP1, PRKAR1A, SURF4, POLD2, RAD52, MPP2, NOAZFP, NSL1, CLPB, IQCC, POPDC1, ZDHHC23, GMFG, NABP2, PBRM1, SHMT1, EML4, PDZD11, PHF3, WASHC4, PHF14, IFT88, UNC93B1, FAM185A, WDR5, ITPRID2, TRIM44, PELP1, ZNF621, TMEM106B, TPM1, CHAC1, CNBP, FBXO32, CHD7, EIF5, THYN1, RPL22L1, HMCES, POLE3, GTF2H2, POP5, RPS3, INA, APH1B, USP25, RUNX3, SUOX, TMEM167A, SFXN1, HK2, ABCC2, UQCRFS1, SPG21, ZNF738, PMAIP1, MCM3, DUS4L, INSIG1, PAIP2B, SETD5, FNBP1, CORO2A, DHX37, ADAR, NME1, RPS15A, ORAI2, CNTROB, RPL34, NHERF1, RBM11, LIN54, MOCS1, P3H1, CLPTM1L, RPL18, JADE3, UBE2B, CWC22, NDEL1, AARS1, RPL13A, CAB39L, UBA2, AP5B1, ZNF770, ATP6V0A2, TPRA1, USP10, IFT80, CITED2, IWS1, DOP1B, FLT1, THOC2, ACAP1, THAP12, TRIP11, B4GALT5, MGST3, ARHGAP10, ZNF100, NDUFB6, TRAPPC8, HBEGF, ZNF827, KDM2A, MAST1, KLHDC3, ZNF154, PUS7, STARD10, PSMA7, GPCPD1, QRICH1, ZFAND2B, RCBTB1, KIF20A, PTGR3, PPDPF, RABGGTA, SPRYD3, MTMR2, MORF4L1, CYBRD1, PFN2, GOLPH3, MRTFA, RFC4, ARFGAP1, CWC25, ZNF264, CMPK1, SLC25A3, RRP9, ATP5ME, NOC3L, YOD1, TRIP6, KLHL8, PAK1, BUD31, ERGIC1, AGO3, SBF2, HHIP, MORF4L2, EXTL3, MAP7D3, CLUH, SSBP2, COBL, SLC19A1, STARD3NL, KDM5C, VTA1, PHRF1, WDR77, EIF2AK4, SUGP2, TXN, FGGY, KDM4D, HSPBP1, STAT3, WAPL, ARPC2, PDP1, CBFA2T2, PIKFYVE, ZC3H13, WDR44, TAF8, C1orf226, ING4, WRN, WWOX, SERTAD1, THUMPD3, TALDO1, EAF2, DPP3, TCF20, AKAP11, SLC35B1, NELFA, SEPTIN2, MT-ND4L, FBRSL1, SCYL2, DCAF13, SENP8, SERTAD2, DDX50, DENND4B, PPP2R5E, CCDC25, HSPH1, AKR1A1, DAB2, EIF4A2, C2orf69, UBE2S, CFL1, EML2, RGS2, STX5, NDN, RAB22A, ZNF74, ATP13A3, HK1, MED23, DNASE1, PIGH, CNKSR2, DPF3, TCP1, ENO1, PSME3IP1, KDM1B, IP6K2, KRT10, H1-3, ZNF891, MAP2K4, SAFB, RRS1, YIPF5, TRAPPC12, CMC2, STAMBP, VANGL2, EXOSC9, BPNT1, FN3KRP, DPAGT1, ZHX3, SCARB2, GPHN, NXN, MPC1, PALLD, DNAJB4, ZNF672, RPL7, PCNX4, MT-CYB, RHOBTB1, TMBIM4, ZC3H14, CERS5, CCDC43, HELZ, IGF2BP2, IMMP1L, TANK, TK1, MRPL47, ABCD4, NDUFB11, YIF1B, POLR2F, GLIPR2, MOB1B, TRMT10B, PTPDC1, SLC25A10, IFT46, BEND3, CHST7, SNX6, ALCAM, HPCAL1, CKS1B, BLTP2, KCNN2, MLEC, NXPE3, IQSEC1, SLC16A1, CSNK2A2, ARHGEF6, ARL6IP6, RRP12, FAM133B, MLXIP, ARF1, MAP4K2, ATP6V1F, KAT6B, SORL1, ADPGK, MYDGF, ARFIP2, SMYD3, PREX2, ATOSA, TFG, GTF2E1, FANCI, CIPC, ACTMAP, ITPR1, RTN4, RRAGD, GCC1, SLC25A46, USP47, RSL1D1, SENP2, MUL1, RNF7, PFDN1, CDK1, CNOT9, GMCL1, CCNG2, USB1, TCFL5, FXN, TSC1, PPM1G, EDC3, TOPBP1, DERL1, CD2BP2, TSKU, CDS1, IQCB1, CWC27, SLF2, MTCH1, PTTG1IP, CSTPP1, HLCS, FAM168B, MACO1, CREM, IFT27, DNAAF2, MLYCD, SLC39A10, NRN1, UBL7, RAD51AP1, MLLT1, B9D1, LAPTM4A, TNFRSF1A, WLS, ELK4, METTL15, MELTF, AFTPH, SMIM26, VEGFB, TPRKB, TIMMDC1, RAB23, ANXA1, TRAPPC3, ABCF3, MED27, SERINC5, MAN1C1, PSME3, TNRC6C, MYL6, SNAPC3, ALDH18A1, DNAJC15, PTK2, NDUFB5, IVNS1ABP, GGPS1, STXBP1, ZNF761, EIF3I, OSBPL8, LSG1, EEF1E1, RPAP3, MRPS7, LRRIQ3, SLC66A3, CCSAP, NUDT15, CDKAL1, DDX59, HAT1, TSC2, WDR53, GID8, DSCC1, JAZF1, TMEM198, NUDCD2, STMN1, IREB2, PGAP2, ADSL, NPEPPS, INAFM2, TOGARAM1, TMEM230, MCMBP, DDX27, MZT2A, MAIP1, CEP95, FXR2, KLHDC10, TMA16, PPRC1, GIMAP1, NFIC, INSR, PBX4, NOTCH1, ANKZF1, TMEM143, OSTM1, RAB40C, SMURF2, CHCHD4, ADD3, LYRM1, RBM23, UPF1, IMP4, PRP4K, PRKCQ, DNAJC5, CIAO1, ZNF263, NCAPG, SLA, PER2, SMC4, PRELID3B, LYSMD3, ANKH, MPZL3, GPHRB, HAX1, CCNL1, LRATD2, MAP7D1, SLC9D1, VRK1, MBOAT2, BTN2A1, PABIR1, MRPL33, SOD2, SLC41A1, ZNF75A, ZNF552, COXFA4, CARNMT1, AKTIP, RNF187, NSMCE1, ARFGEF3, CLYBL, ACVR2A, RRM2, BCAS4, LZIC, TNPO3, HNRNPU, RICTOR, SSBP3, LSS, FRA10AC1, WDR76, HMGA1, UCHL3, MGAT4B, RPS14, DUSP2, AAK1, RHPN1, DPH3, GPC2, UBE2T, TKT, WDR18, SLC25A17, NPHP4, GLMN, ZDHHC18, AGO2, OGDH, DNAJB14, ABCB7, SSR3, NOS3, TMCC2, PLGRKT, CDK5RAP1, UBA1, DMAC2L, NKTR, LARGE1, THRAP3, ZCCHC10, PIP4K2A, PCIF1, ACTR1B, CES2, NEURL1B, LGALS8, H2AX, CCT3, FBXO21, MCFD2, B9D2, MPC2, NDUFA6, ERAP2, ERG28, RIMS3, FAF2, TENT4A, ERCC6, CFAP36, VPS13C, NFRKB, ODAD2, QTMAN, USP27X, TRAPPC13, NDFIP1, RINL, ETFDH, FAM110A, MTMR4, CEP97, H2BC5, DMAC1, COX6B1, ABCD3, TOR1AIP2, ABHD11, MRPL49, LCP1, PRKACA, KPNA3, GMPS, LRRC34, ATRX, SRSF3, IPO5, CERS4, SLMAP, FOXO4, DCLRE1A, HSDL2, ZZZ3, CRLF3, CREG1, TCHH, TAOK3, GIN1, CLASP2, MAD2L1BP, KEAP1, SNRPE, IFNAR1, GLE1, SMU1, ARHGAP30, NNT, FBLN2, NEDD8, PRDM13, RAD54L2, GRAP2, HSP90B1, GTPBP8, AP2B1, ZNF117, RHOA, SHTN1, DRG1, ITGB2, PSMB3, KIF20B, RPL21, PSME2, KMT5A, AGPAT4, EIF5A2, SCRN3, BMP4, CHRNA3, ZNF329, CHD3, ATG16L2, REEP6, HSPBAP1, RCL1, ZBTB35, EPM2AIP1, DCTN1, ARL1, DIS3, SFXN2, SLC35A3, C11orf58, ACACA, GAS2, STIM1, SEC24A, ARRB2, UACA, RASA4B, SMAGP, RNF150, GARIN1A, RNF167, PIGQ, PCLAF, SNRPC, HERC4, TUSC3, GUCD1, DTX1, YTHDC1, LUC7L, CREB3L2, SIT1, SGO2, VOPP1, KIF2C, TIMM22, KIFAP3, RBPJ, SUCLG1, SLC29A1, XPA, TRA2B, UQCRH, SLC30A5, SRSF5, RBM22, CYB5A, RAN, SERPINI1, NIBAN2, PXDC1, CETN2, CMTR1, PPP1R12A, NAA15, ZNF69, MRPL57, VHL, MSRA, SHC3, RPS6KA2, UGDH, ACVR1, FARSB, MT-CO3, PSMD10, DBNL, RPL29, NOTCH3, SCAMP2, MKRN1, NR2F1, CALM2, ALKBH7, CCT4, PSMB7, HSPA9, BLM, MAP3K7, EOMES, DPH5, FAM120C, SIN3B, ARRDC3, ACADSB, INTS7, LMNB1, ACAT2, TGFBR2, PODXL, MCUR1, MBNL1, YRDC, ADISSP, LAMTOR2, BDH1, CYRIB, MCOLN1, CLP1, CDCA7, KBTBD8, EEF1AKMT1, GPR176, KIF1C, LMLN, MRPS31, ATP5MF, ECSIT, MAFF, VCPKMT, ALKBH4, HSD17B10, MAPT, CUL5, C3orf38, NSD1, LHPP, DYM, PNRC2, LAPTM4B, OXA1L, UPF3A, DPH2, DEDD2, MRPL28, CEBPD, MIER3, NUTF2, HSD17B4, CYFIP1, MBTPS1, SOAT1, DPP9, CACYBP, NDUFA2, EIF4ENIF1, FBRS, BCL10, ZC3H15, ACOX1, MAPRE1, ACTN1, SECISBP2L, PTCD1, PRKAA2, YDJC, PRR36, UBE2D2, RPL38, KBTBD2, RBFOX2, EIF5A, RPL23, SUB1, DCAF10, KLHDC9, CCDC142, AHI1, BCLAF1, IQGAP3, HNRNPK, VMA21, ERP29, ROGDI, TLCD2, MAPK9, FAM217B, AGFG1, NF1, B3GAT1, LPIN1, CTDSP1, MT-ND1, CAMK4, GBE1, SEC13, KNTC1, CSTF1, PALD1, POLR2K, KTI12, PDE8B, PDSS2, STX16, CLK3, SH2D1A, ASGR1, NFYC, MED12L, ILF2, KIRREL2, CCDC82, PANX1, TMEM161A, TBK1, CLTC, UBTD2, PEMT, ARL14EP, PCM1, RNPS1, ASTE1, USO1, EPOP, ARID3A, PPP1CC, CHD1, AVEN, APEX1, SYDE2, NECTIN3, SGO1, RPL24, DNMT3A, TARBP2, CD9, ZNF383, ILDR2, OAS2, RNF168, UBE2K, CASP2, GK5, TCF7L2, TPD52, CTDSPL2, CYB5B, ATP5F1B, EHD1, DNAJC1, PRDX6, TMEM160, RILPL2, ATXN10, ARFGEF2, WASF2, ZDHHC14, ITGB1BP1, SEC24B, REPS1, INTS5, IPO9, COQ10A, PSMB2, NTAQ1, UBA52, LAPTM5, PARP6, FSTL1, PSMD6, DCAF4, GADD45GIP1, DAZAP1, TARS3, GANC, SPCS3, QSOX2, ANAPC16, TTK, GPATCH8, UIMC1, HMGB2, ADGRA3, SLC39A11, HP1BP3, UQCC2, C9orf78, TIPARP, TMEM44, PHACTR4, ZDHHC17, PPP1R3B, SSR1, CDK10, CHID1, GPATCH2L, ANGEL2, CKAP5, PLCE1, SDHAF4, DGUOK, CEP55, AHDC1, TASP1, C5orf15, QKI, BCHE, C14orf93, YWHAZ, SLC25A34, BTBD9, SNRPF, AIMP1, IFT25, MAF1, TONSL, CRYZ, NDUFB7, PI4KB, CLOCK, GK, NKX2-1, UQCR10, TANC1, PAPSS1, AKAP8, PUM3, NMRK1, STX17, KCTD6, DDX17, SLC12A7, SCO1, RPL11, UBE2Q1, CISH, MFNG, MRPL48, PPARD, KMT2E, CARS1, ETHE1, GEMIN4, NOL8, NDUFB4, MTHFR, PUS3, NQO2, RAET1G, PEX11A, MRPS14
Column: Table_1.xlsx-up-SYMBOL

Paper: PMC10235775 (part 2 of 3)
